Gene lists read by software from the paper's tables and supplementary files (Rummagene). Names were converted to human gene symbols, whatever the organism studied; row order is not kept.

Genes (5): NR5A1 NR0B2 THRB NR2C2 VDR
Column: embr0015-0518.pdf-6-Gene_symbols

Paper: PMC4210094
